Paper: PMC11745869
Gene lists read by software from the paper's tables and supplementary files (Rummagene). Names were converted to human gene symbols, whatever the organism studied; row order is not kept.

Column: fphar-15-1515523.nxml-TABLE_3-Gene
Genes (6): ADRA2B, CACNA2D2, CACNB2, CYP2A6, NR1I2, UGT2B10

Column: Table2.docx-0-Gene
Genes (30): ABCB1, ADCY5, ADRA2A, ADRA2B, ADRA2C, ALB, CACNA2D2, CACNB2, CALM2, CAMK1D, CYP2A6, CYP2D6, GNB3, HNF4A, ITPR1, MAPK13, MAPK14, MAPKAPK3, NR1I2, NR1I3, NSUN6, PRKCB, PRKCE, RGS20, RGS5, UGT1A3, UGT1A4, UGT1A6, UGT1A9, UGT2B10
